Paper: PMC7555965
Source: Rummagene, which extracts columns of genes from supplementary tables. Genes are given as human symbols even where the study used another organism, and not in the table's order.

Column: ijms-21-06862-s001.xlsx-Sheet1-Gene_ID
Caption: Click here for additional data file
Genes (53): IKZF1, GNAS, PHF6, BCOR, ZRSR2, JAK3, JAK2, CDKN2A, IDH2, RAD21, CALR, FBXW7, PTPN11, PDGFRA, HRAS, NOTCH1, CSF3R, STAG2, SMC1A, NRAS, CBLB, DNMT3A, PTEN, RUNX1, CBL, FLT3, SRSF2, MPL, WT1, BCORL1, EZH2, MYD88, CEBPA, TET2, ATRX, IDH1, BRAF, ABL1, ASXL1, CBLC, KMT2A, KRAS, KDM6A, CUX1, U2AF1, TP53, KIT, SF3B1, SETBP1, GATA1, SMC3, GATA2, NPM1
